Paper: PMC9157546
Gene lists read by software from the paper's tables and supplementary files (Rummagene). Names were converted to human gene symbols, whatever the organism studied; row order is not kept.

Column: Table2.CSV--gene
Caption: Click here for additional data file
Genes (1859): AACS AAK1 AARSD1 ABAT ABCC5 ABCF1 ABI3BP ABITRAM ABL1 ABLIM2 ABR ABTB1 ABTB3 ACADS ACADVL ACAP3 ACOT11 ACOT7 ACOX1 ACTA1 ACTN1 ACTN3 ACVR1 ADAM19 ADAM8 ADAMTS10 ADAMTS12 ADAMTS14 ADAMTS2 ADAP1 ADAP2 ADCK5 ADCY9 ADCYAP1R1 ADGRA2 ADGRB2 ADGRD2 ADGRF5 ADIPOR2 ADISSP ADK AFAP1 AFAP1L1 AFF1 AGAP1 AGPAT2 AGPAT4 AHCYL2 AHNAK AHRR AHSP AIFM3 AJAP1 AKAP13 ALCAM ALDH3B2 ALDH7A1 ALK ALKAL2 ALKBH2 ALLC ALOX5 ALPL ALS2CL ALX4 AMBRA1 AMDHD1 AMN1 ANGPT4 ANKRD11 ANKRD24 ANKRD28 ANKRD33B ANKRD40CL ANKRD50 ANKRD55 ANO4 ANO6 ANO7 ANP32E ANTXR2 ANTXRL ANXA9 AOPEP AP1B1 AP2A2 AP5Z1 APBA1 APBA2 APCDD1L APOA2 APOA4 APOL6 AQP1 ARC ARGLU1 ARHGAP1 ARHGAP10 ARHGAP23 ARHGAP24 ARHGAP27 ARHGAP30 ARHGAP31 ARHGAP44 ARHGAP45 ARHGDIG ARHGEF10 ARHGEF10L ARHGEF16 ARHGEF4 ARID2 ARID3A ARIH1 ARIH2 ARK2C ARL16 ARMC9 ARMH1 ARSI ASAP2 ASCC1 ASCL2 ASGR1 ASIC3 ASPA ASPH ASPHD2 ASRGL1 ASS1 ASTN2 ATAD3B ATAD3C ATF6B ATG16L1 ATL2 ATN1 ATOH8 ATP10A ATP11A ATP1A1 ATP6V1B1 ATP6V1G3 ATP8B2 ATRNL1 ATXN7L1 AUTS2 AVP AXIN2 AZIN1 B3GALT4 B4GALNT1 B4GALNT3 BAALC BABAM2 BAG3 BAIAP2 BAIAP2L2 BARHL2 BASP1 BAZ2A BBC3 BCAS1 BCAT2 BCDIN3D BCL11A BCL11B BCL2L2 BCL3 BCL6B BCL7A BCLAF1 BCO2 BDH1 BEAN1 BFSP2 BICDL2 BIN3 BIRC5 BLCAP BLM BLTP1 BMF BNIP5 BOC BORCS6 BPNT2 BRAF BRD3OS BRI3 BRINP3 BRSK1 BUB3 BUD31 C10orf71 C11orf21 C11orf52 C16orf89 C1QL1 C1QTNF1 C1QTNF12 C1S C1orf116 C1orf159 C20orf141 C20orf173 C22orf42 C2CD4C C4BPA C5AR1 C6orf15 CA14 CA7 CAB39L CABIN1 CABP2 CABP7 CACNA1C CACNA1G CACNA1H CACNB2 CACNB3 CADM1 CADPS2 CALD1 CAMK1D CAMK2B CAMK2G CAMKV CAMTA1 CAND2 CANT1 CAP2 CAPN1 CARD14 CARD9 CARHSP1 CARS2 CASR CASZ1 CATSPER1 CAV3 CAVIN1 CBFA2T3 CBLC CCDC136 CCDC159 CCDC167 CCDC18 CCDC183 CCDC184 CCDC186 CCDC190 CCDC33 CCDC68 CCDC85A CCDC85C CCDC87 CCDC88B CCDC88C CCDC9 CCND1 CCNF CCNJL CCNL2 CCS CCSER1 CCSER2 CD151 CD207 CD247 CD248 CD6 CD79A CD83 CDC20 CDC42 CDC45 CDCA2 CDH22 CDH23 CDHR5 CDK13 CDK18 CDK4 CDKL1 CDKN1A CDKN1B CDR2 CDR2L CDX1 CDYL CEACAM1 CEACAM16 CEACAM6 CELF2 CELF6 CELSR1 CELSR2 CELSR3 CEP76 CEP83 CERS6 CFAP77 CFAP92 CFB CGNL1 CHADL CHCHD6 CHID1 CHN2 CHORDC1 CHRDL2 CHRM2 CHRNA10 CHRNA2 CHRNE CHST11 CHST13 CHST15 CHST8 CIMAP1D CIRBP CKAP4 CKM CLASP2 CLCN6 CLDN15 CLDN9 CLEC10A CLEC16A CLEC3B CLEC4M CLNK CLPS CLSTN1 CLU CMIP CMPK2 CMTM7 CNGA3 CNGB1 CNPY2 CNTFR CNTNAP2 COL11A2 COL13A1 COL17A1 COL18A1 COL1A1 COL20A1 COL22A1 COL23A1 COL2A1 COL4A4 COL5A1 COL6A3 COLEC11 COMT COPG1 COPS6 COPS7A CORO2B COTL1 COX10 COX14 CPA2 CPA4 CPE CPEB4 CPLX1 CPLX2 CPNE3 CPNE4 CPNE5 CPQ CPXM1 CPZ CRACDL CRACR2A CRACR2B CRAT CRB2 CREB1 CREB5 CRHBP CRIP2 CRLF1 CRLS1 CRMP1 CRNN CRTC1 CRYBG2 CRYGN CSK CSMD1 CSNK1E CSRNP1 CST11 CTDP1 CTDSPL CTNNBIP1 CTPS1 CTSE CTSG CTTNBP2 CTTNBP2NL CUL7 CUTA CXCL14 CXCL17 CXCR1 CYBC1 CYFIP2 CYP1A1 CYP26B1 CYP2U1 CYP2W1 CYRIA CYTH4 CZIB DAB1 DAB2IP DAGLA DAND5 DAPK1 DBN1 DBNDD1 DCAF5 DCAKD DCHS1 DCK DCTN2 DCUN1D3 DDC DDIT4L DDR1 DDTL DDX31 DDX56 DEFA4 DEGS1 DEGS2 DENND2A DENND2B DENND3 DGKQ DHCR24 DHFR DHX16 DHX32 DIAPH1 DIDO1 DIO1 DIP2C DLG1 DLG4 DLGAP2 DNAAF4 DNAAF5 DNAH10 DNAH17 DNAI2 DNAJB6 DNM3 DNMT1 DNMT3A DOC2B DOCK1 DOCK9 DOK2 DOK3 DOK4 DOK5 DOK7 DOP1B DOT1L DPYSL2 DRAXIN DROSHA DSCAM DSCAML1 DTNBP1 DTYMK DUSP7 DYNC1H1 DYSF E2F2 EBF3 EBF4 ECE1 ECHDC2 EEA1 EFCAB14 EFEMP1 EFNA2 EFNA3 EFNA5 EFTUD2 EGF EGFR EIF2AK4 EIF3B EIF3G EIPR1 ELK3 ELOB EME2 EML4 EMP2 ENOX1 ENPP6 ENTPD2 ENTPD5 EOGT EPAS1 EPHA10 EPHA2 EPHA8 EPHB3 EPHX3 EPOP EPRS1 EPS8L1 EPSTI1 ERGIC1 ERMAP ERMARD ERRFI1 ESAM ESRRB ESRRG ETV3L EVI5L EXOC8 EYA2 F10 F11R FAAP20 FADS6 FAF1 FAM107A FAM110B FAM120B FAM131C FAM162B FAM20C FAM53A FAM78A FAN1 FARP1 FASTK FBL FBLIM1 FBLN1 FBRSL1 FBXL13 FBXL6 FBXL7 FBXL8 FBXO10 FBXO39 FBXW5 FCAMR FCAR FCER2 FCMR FCN2 FCRL1 FCRLA FCRLB FEM1C FER1L6 FEV FGF1 FGF17 FGFBP2 FGFR2 FGFR3 FGFR4 FHIT FHL3 FIGN FIS1 FITM1 FKBP1B FLCN FLNC FLRT1 FLT1 FMN1 FMNL1 FMNL2 FNDC3B FNDC5 FNDC7 FOSB FOXJ3 FOXK1 FOXR1 FPR3 FREM1 FRMD6 FRY FSCN1 FXYD3 FXYD6 FYCO1 GAB1 GABRD GAL3ST4 GALNT14 GALNT7 GALNT9 GANAB GAREM2 GARIN5B GAS7 GATA3 GBF1 GBGT1 GCLC GDF1 GDI2 GDPD5 GFOD1 GFPT2 GFUS GINS2 GIPC1 GIPR GJA3 GJB5 GLB1L2 GLIS1 GLYAT GLYATL2 GMIP GMPR GNA12 GNA13 GNB1 GNB2 GNB4 GNG13 GNG7 GNMT GOLGA3 GOLPH3 GP5 GP9 GPC2 GPD1 GPR135 GPR137B GPR156 GPR176 GPR20 GPR61 GPR85 GPRC5B GPRIN1 GPSM1 GPSM2 GPT2 GPX3 GRAMD2B GRIK3 GRIN2D GRM4 GRM7 GSE1 GSG1L GSN GTF2H4 GUCA1B GUCA1C GUCY1B1 GZMB H2AJ H3C8 H4C6 HACD3 HAP1 HAS1 HAUS3 HBZ HCN1 HCN2 HDAC11 HDAC4 HDDC3 HEG1 HES6 HEYL HGS HIP1 HIPK1 HIPK2 HIVEP3 HLA-DOA HLA-DPB1 HMCES HNRNPA2B1 HOMER2 HOMER3 HOXC4 HPCA HPCAL1 HPCAL4 HPS1 HS3ST3A1 HS3ST3B1 HS6ST1 HSD11B2 HSPA12A HSPA4 HSPG2 HTR2B HTR3E HUNK ICA1 IER2 IFFO1 IFFO2 IFI6 IFIT1 IFIT1B IFT80 IGDCC3 IGF1R IGF2BP1 IGF2BP2 IGFALS IGFBP4 IGFBP6 IGFN1 IGSF22 IGSF9B IKZF1 IL16 IL1R2 IL1RAP IL24 IL34 IL6ST ILDR2 INPP5A INS INS-IGF2 INTS6 IQCE IQGAP1 IQSEC1 IRF4 IRF6 IRGC ISG15 ISLR2 ITGA7 ITGA9 ITGAD ITGAX ITGB2 ITGB5 ITIH3 ITIH4 ITM2C ITPK1 ITPKA ITPKB JAKMIP3 JARID2 JPH4 JPT1 KANK2 KAT2B KAT6B KAT7 KATNIP KAZALD1 KCNA2 KCNAB2 KCNC2 KCND3 KCNH2 KCNH3 KCNJ10 KCNJ12 KCNJ4 KCNK3 KCNMA1 KCNMB1 KCNN1 KCNQ1 KCNQ2 KCNQ4 KCNT1 KCP KCTD4 KDELR1 KDM5B KDM6B KHDC1 KHDRBS1 KHDRBS3 KIAA0513 KIAA0930 KIFC1 KIRREL1 KIRREL3 KLB KLC1 KLF13 KLF6 KLHDC7B KLHDC8A KLHL26 KLHL30 KLK11 KLK6 KMT5C KPNA6 KRABD3 KRAS KREMEN2 KRT1 KRT15 KRT16 KRT27 KRT3 KRT32 KRT36 KRT4 KRT71 KRT72 KRT76 KRT78 KRT9 KY L3MBTL3 LAPTM5 LARGE2 LAT2 LAYN LBH LCN10 LCT LDB2 LDLRAD3 LEAP2 LELP1 LEMD3 LFNG LGALS2 LGALS3BP LGI2 LGR6 LHFPL2 LHFPL3 LHFPL6 LHPP LHX8 LIFR LIMD2 LIME1 LIN7A LINGO3 LINGO4 LIPE LMLN LMNA LMNB1 LMNB2 LMNTD1 LMO4 LMTK3 LNX1 LOC728743 LONP1 LOXL4 LPIN2 LPP LRCH1 LRIG1 LRIT1 LRIT3 LRP11 LRP8 LRRC32 LRRC36 LRRC4 LRRC71 LRRC75A LRRFIP1 LRRTM4 LRTM1 LSM4 LSP1 LTBP2 LTK LTN1 LUZP1 LY75 LYN MACF1 MACROD1 MAD1L1 MAD2L1BP MADCAM1 MAGI2 MAN1C1 MAP1B MAP1LC3C MAP2 MAP2K5 MAP4K1 MAP4K5 MAP7 MAP7D1 MAPK1 MAPK8IP3 MAPK9 MAPKAPK3 MAPT MARCHF3 MARK2 MAST3 MATN2 MBD6 MBNL2 MBP MC2R MCF2L MCF2L2 MCUR1 MDC1 MDK MED12L MED15 MED21 MED22 MED27 MED9 MEGF6 MEIS2 MELTF MEOX1 METRNL MEX3A MEX3B MEX3D MFAP3L MFHAS1 MFSD6L MGAT1 MGMT MICAL3 MISP MKNK1 MLEC MLST8 MLXIPL MMEL1 MMP17 MMRN2 MNX1 MOCS1 MORF4L1 MORN1 MPIG6B MPP2 MPP4 MPP7 MPPED2 MROH6 MS4A10 MSI2 MSRA MTA3 MTCL2 MTHFD1L MTLN MTMR7 MTPN MTRFR MTUS2 MUC12 MUC2 MUC21 MUC4 MUC5B MVB12B MXRA8 MYBL1 MYH11 MYL10 MYL5 MYLIP MYMK MYO18A MYO1A MYO1C MYOM2 MYORG MYOT MYOZ1 MYRF MYT1L MZF1 NACC2 NAP1L4 NAV1 NBEA NCAM1 NCAPD2 NCKAP5 NCOA2 NCOR2 NDRG4 NDUFA10 NDUFAF4 NDUFS2 NECTIN4 NEK6 NELFA NELL1 NEU1 NEURL1B NEUROD6 NFAM1 NFASC NFATC1 NFATC2 NHLH1 NHLRC4 NIBAN2 NINJ1 NKX3-2 NLRC3 NME9 NMNAT2 NNMT NOC2L NOL3 NOL4L NOP14 NOP16 NOS1AP NOSIP NOTCH1 NOTCH3 NOTCH4 NOVA2 NPFFR1 NPFFR2 NPPA NPR1 NPRL3 NPTN NR0B2 NRF1 NRL NRXN1 NRXN2 NRXN3 NSF NSMAF NSMCE2 NSMCE3 NSMF NSUN6 NTHL1 NTM NTMT2 NTN1 NTN3 NTSR2 NUAK1 NUCB1 NUDT13 NUDT15 NUDT3 NUDT4 NUP93 NXN NYAP1 OBSL1 OGDH OIP5 OLFML3 ONECUT1 OR10G2 OR11H4 OR13J1 OR1F1 OR4A16 OR6B3 OR7C2 OSBPL5 OTOP3 OTOS OTUD3 OXA1L P2RX2 P2RX3 P2RX6 PABPN1L PADI3 PAGR1 PAK2 PAK4 PAK5 PAK6 PALLD PALM2AKAP2 PAM PANK3 PAPLN PAPOLB PAPSS2 PAQR7 PARD3 PARD6B PARN PATZ1 PAX2 PAX3 PAX6 PAX7 PC PCBP3 PCDH1 PCDHA1 PCDHA2 PCDHA6 PCDHB6 PCDHGA2 PCNT PCNX2 PCOLCE PCP2 PCP4L1 PCSK6 PDC PDE12 PDE2A PDE3B PDE4D PDE6A PDE6B PDE6G PDE9A PDF PDGFA PDGFD PDGFRA PDLIM2 PDLIM7 PDPK1 PDS5B PDZRN3 PEBP4 PFKFB3 PFKP PGBD2 PGLYRP2 PHACTR1 PHC2 PHF1 PHF20L1 PHF21A PHKG1 PHLDA3 PHLDB1 PHLDB2 PHRF1 PHYHD1 PHYKPL PIEZO1 PIGG PIK3C2B PIK3CD PIM3 PIP5K1C PIP5KL1 PIRT PITPNA PITPNC1 PITPNM1 PITX1 PKM PKMYT1 PKP4 PLA2G1B PLA2G2E PLA2G5 PLA2G6 PLAAT5 PLB1 PLCB4 PLCG1 PLCH2 PLEKHA2 PLEKHG3 PLEKHG4B PLEKHG5 PLEKHH1 PLEKHO1 PLIN1 PLK1 PLK3 PLOD2 PLPPR3 PLXNA1 PLXNA2 PLXNC1 PLXND1 PMM2 PNKD PNKP POC1A POLG POLR1E POLR1H POLR2L POU2F2 POU6F2 PPEF2 PPM1H PPP1R18 PPP1R9B PPP3CC PPT2 PRDM16 PRDM8 PRELID3A PRELID3B PRELP PREP PREX1 PRG2 PRICKLE1 PRICKLE2 PRKAG2 PRKAG3 PRKCA PRKCH PRKCZ PRKRA PROCA1 PROM1 PROSER3 PRPF4 PRR5L PRRC2A PRRT4 PRRX2 PRSS36 PRTN3 PRUNE2 PSD3 PSD4 PSMB5 PSMB7 PSMD1 PTCH2 PTGR3 PTGS2 PTK6 PTP4A3 PTPN13 PTPN18 PTPRE PTPRF PTPRG PTPRJ PTPRN2 PTPRU PTTG1 PTTG1IP PUSL1 PWWP2B PXDC1 PXDN PXMP2 PXMP4 PYY QKI QPRT QTGAL RAB11FIP2 RAB11FIP4 RAB32 RAB37 RAB3A RAB8B RAC3 RACGAP1 RADIL RAI14 RALGAPA1 RALGDS RALY RAMP1 RAP1GAP2 RAPGEF2 RAPGEF3 RAPGEF5 RARRES1 RASA3 RASAL2 RASGEF1A RASGEF1C RASGRP1 RASGRP2 RASSF1 RASSF2 RAX RBFOX1 RBM14 RBM38 RBM4 RBM4B RBPJ RBPJL RCCD1 RD3 RDH8 RECQL5 RELB RERE RFFL RFX2 RFXAP RGL2 RGS12 RGS16 RGS19 RGS9 RHBDF1 RHBDF2 RHBDL3 RHOBTB1 RHOBTB2 RIC1 RIMS3 RIN1 RIN3 RITA1 RNASE1 RNASE12 RND1 RND2 RNF111 RNF14 RNF141 RNF145 RNF157 RNF175 RNF220 RNF44 RNF5 ROBO2 ROBO3 ROBO4 ROM1 RORA RORC RPH3AL RPL10A RPL23A RPRD2 RPS6KA1 RPS6KA2 RPS6KC1 RPTOR RPUSD1 RRAS RRBP1 RRH RRM2 RSAD1 RSPH1 RSPO1 RTBDN RTN1 RTN4RL1 RTN4RL2 RTP2 RUFY4 RUNX2 RUNX3 RXFP4 RXRA RYR1 S100A10 S100A3 S100P S1PR4 SAA1 SACK1E SAMD11 SAMD12 SAMD13 SAMD7 SAP30BP SAPCD2 SAR1A SARDH SAXO4 SBK1 SCAMP1 SCGB2A1 SCMH1 SCN1B SCN4B SCRT2 SCYL1 SCYL3 SDC1 SDK1 SDR9C7 SEC14L1 SEMA4A SEMA5B SEMA6A SEMA6D SENP3 SENP8 SEPTIN11 SEPTIN4 SERGEF SERINC2 SERPINA1 SESN1 SETD5 SETD7 SEZ6 SEZ6L SEZ6L2 SFXN1 SFXN2 SGCD SGIP1 SGK1 SGK2 SGPP2 SH2B1 SH2B2 SH2D2A SH2D4A SH3RF1 SH3RF3 SHANK3 SHBG SHC1 SHD SHF SHMT2 SIGIRR SIGLEC11 SIGLEC7 SIGLEC9 SIPA1L1 SIRPB2 SIRPD SKIC2 SKP2 SLAIN2 SLC12A1 SLC12A7 SLC13A5 SLC18A1 SLC1A4 SLC20A2 SLC22A2 SLC22A23 SLC22A4 SLC23A1 SLC24A4 SLC24A5 SLC25A10 SLC25A17 SLC25A2 SLC25A21 SLC25A33 SLC26A5 SLC26A9 SLC2A1 SLC2A13 SLC2A9 SLC30A3 SLC33A1 SLC34A1 SLC34A3 SLC35E4 SLC38A10 SLC38A11 SLC38A9 SLC39A11 SLC3A2 SLC43A1 SLC44A4 SLC47A2 SLC4A4 SLC4A8 SLC51A SLC5A2 SLC60A1 SLC68A1 SLC6A12 SLC6A9 SLC7A11 SLC7A4 SLC7A5 SLC7A8 SLC8A3 SLC9A1 SLC9A3 SLMAP SLPI SMAD9 SMC4 SMG6 SMG7 SMIM24 SMOC2 SMTNL2 SMYD3 SNCA SND1 SNPH SNRNP70 SNRPB SNTB2 SNX29 SOAT2 SOCS5 SORBS2 SORCS1 SORCS2 SOST SOX11 SP6 SPATA18 SPATA33 SPDEF SPEG SPHK1 SPINK7 SPIRE2 SPMIP7 SPON1 SPOP SPR SPRED2 SPRR1A SPRR3 SPRR4 SPRTN SPSB1 SPSB3 SPTBN1 SQSTM1 SRCIN1 SRGAP3 SRRM2 SRRM4 SRRT SSBP3 SSH1 SSTR4 SSU72 ST3GAL2 ST6GAL1 ST6GALNAC5 ST8SIA2 ST8SIA3 STAC2 STAU2 STEAP3 STIMATE STK11 STK39 STON2 STRA6 STUB1 STX1B STX4 SUCO SUN2 SUN3 SUPT3H SUPT7L SUSD4 SV2B SWAP70 SWSAP1 SYN3 SYNE1 SYNGAP1 SYNJ2 SYNPO2 SYT6 SYT8 TAC4 TACC2 TADA2B TAF10 TAF4 TAF4B TANC2 TAPBPL TAPT1 TBC1D1 TBC1D14 TBC1D16 TBC1D21 TBC1D24 TBCD TBL1XR1 TBX20 TBX4 TBXA2R TC2N TCEA2 TCEANC2 TCF12 TCIRG1 TDRD10 TEAD1 TEAD2 TEDC1 TENM2 TESC TEX2 TEX29 TFDP1 TFEB TFF1 TG TGFA TGFB1I1 TGFBR2 TGM3 TGOLN2 TH THBS2 THEMIS2 THPO THRB TICRR TIGD3 TINCR TLE3 TLE5 TLL2 TLN2 TLNRD1 TLR9 TLX2 TM4SF1 TM6SF1 TM6SF2 TMCC1 TMED7-TICAM2 TMEM108 TMEM109 TMEM129 TMEM131 TMEM132A TMEM132C TMEM132E TMEM143 TMEM150B TMEM158 TMEM176B TMEM208 TMEM237 TMEM40 TMEM51 TMEM53 TMEM64 TMEM65 TMEM74B TMEM88 TMEM94 TMPRSS4 TMPRSS6 TNF TNFRSF10C TNFRSF13C TNFRSF1B TNFRSF8 TNFSF12 TNK1 TNNC2 TNNI1 TNNT3 TNRC6C TNS2 TNS3 TNXB TOM1L2 TOMM5 TOX TP53 TP53BP1 TP53I11 TP53I3 TP53INP1 TPCN2 TPST1 TRABD TRABD2A TRAF3 TRAFD1 TRAK1 TRAM2 TRAPPC12 TRAPPC3 TRAPPC4 TRAPPC9 TRIM14 TRIM31 TRIM35 TRIM40 TRIM50 TRIM54 TRIM59 TRIM62 TRIM63 TRIM7 TRIM72 TRMT9B TRPM1 TRPM2 TRPM3 TRPM5 TSBP1 TSC2 TSC22D1 TSNARE1 TSPAN11 TSPAN18 TSPAN32 TSPAN4 TSSK4 TTC12 TTC39C TTLL5 TTLL7 TUB TUBB3 TULP2 TULP4 TWF2 TWIST2 TXNDC15 TYMP UAP1L1 UBE2E3 UBL4B UBR1 UBR5 UBTF UCK2 UCN2 UGCG UHRF1 UMODL1 UNC13D UPB1 UPK1A UPK2 UPK3B UQCC4 USP1 USP2 USP24 USP44 UVSSA VASH1 VASP VCL VDAC1 VIPR1 VIPR2 VNN2 VOPP1 VPS13D VSTM2L VSTM4 VTI1A VWA5B1 VWCE WDFY4 WDR25 WDR37 WDR48 WDR86 WFDC3 WFIKKN1 WNT4 WNT5B WNT9A WWC1 XPO6 XPOT XYLT2 YBEY YBX2 YLPM1 YPEL5 YTHDC1 YWHAG ZBTB12 ZBTB38 ZBTB9 ZC3H12D ZC3H3 ZCCHC24 ZCCHC3 ZDHHC2 ZFAND6 ZFAT ZFHX4 ZFP82 ZFPM1 ZFPM2 ZFR2 ZGRF1 ZHX2 ZMIZ1 ZNF106 ZNF17 ZNF335 ZNF398 ZNF423 ZNF467 ZNF469 ZNF532 ZNF570 ZNF593 ZNF608 ZNF648 ZNF662 ZNF668 ZNF670 ZNF76 ZNF823 ZNF827 ZNRF1 ZNRF3 ZRANB1 ZSCAN1 ZSCAN5B ZYX ZZEF1
